Paper: PMC9858704
Source: Rummagene, which extracts columns of genes from supplementary tables. Genes are given as human symbols even where the study used another organism, and not in the table's order.

Column: genes-14-00039.nxml--Gene
Caption: distinction expression analysis between normal stomach tissues and STAD specimens, which is presented in **Table 2**  Differentially expressed DNA repair genes whose PSI value of their alternative splicing events is related to the overall survival of STAD patientsPRKDCPARPBPNBNNEIL2RAD1RAD51DMBD4UVSSARAD17DDB2RAD51B
Genes (11): PRKDC, UVSSA, NBN, RAD17, RAD51D, NEIL2, RAD51B, MBD4, DDB2, RAD1, PARPBP
